Paper: PMC9234648
Gene lists read by software from the paper's tables and supplementary files (Rummagene). Names were converted to human gene symbols, whatever the organism studied; row order is not kept.

Column: HEP4-6-1786-s015.docx-2-Genes
Caption: selected with 2 μg/mL puromycin for 7 days. Lentiviral pLKO.1 plasmids for shITGB8 (Table **S1**)  Table S1‐S5  Click here for additional data file
Genes (6): ACTB AKT1 HSP90AA1 AKT2 AKT3 ITGB8
